Paper: PMC9780460
Gene lists read by software from the paper's tables and supplementary files (Rummagene). Names were converted to human gene symbols, whatever the organism studied; row order is not kept.

Column: Table2.DOCX-0-Antibody
Caption: Click here for additional data file
Genes (13): NT5E, GAPDH, CD34, KRT14, TIMP1, MMP1, PTPRC, CD9, CD63, TIMP3, MMP3, THY1, KRT19
